Source: Rummagene, which extracts columns of genes from supplementary tables. Genes are given as human symbols even where the study used another organism, and not in the table's order.

Genes (522): ABCA4 ABCA5 ABCA8 ABHD15 ABHD16A ACCSL ACOT11 ACOT7 ACOXL ACP5 ACSM6 ACVR1B ADAMTS12 ADAMTS2 ADGRA3 ADGRB2 ADGRF5 ADHFE1 AFF1 AFG2B ALG14 ALMS1 ALPK1 AMER3 AMPH ANKRD12 ANKRD17 ANKS6 ANO8 AOPEP AOX1 AP2B1 AQP6 ARGLU1 ARHGEF10 ARHGEF4 ARK2N ARL6 ARMC7 ARMH4 ARSL ASMTL ATIC ATM AWAT1 AXDND1 B3GALNT2 BAHD1 BCAS4 BCOR BLNK BPIFB3 BPIFB6 BPTF BRD2 BRD3 BRD9 BRIX1 BRS3 BTNL8 BUD13 C1GALT1C1 C22orf15 C9orf72 CACHD1 CAMTA1 CATSPERB CBFA2T2 CCDC178 CCDC30 CCDC33 CCDC80 CCDC9 CCL3L1 CD109 CD163 CDAN1 CDH8 CDK6 CEACAM8 CEP83 CERCAM CERKL CERS3 CFAP43 CFAP61 CFHR5 CKAP4 CLIC5 CMA1 CNR2 CNTN4 CNTRL COG2 COL25A1 COL28A1 COL4A2 COL4A3 COL4A4 COL5A1 COL6A2 CPA5 CPAP CPS1 CRACR2A CRYBA4 CSDC2 CSMD2 CSPG4 CTBP2 CYLC2 CYP2A6 CYP4B1 DAB1 DARS2 DBI DCAF13 DCC DCDC1 DCLK2 DDIT4L DDTL DEPDC1B DEPDC4 DGKD DHRSX DHX16 DISC1 DLEC1 DMP1 DNAH3 DNAJC17 DNAJC22 DNMBP DYNC2LI1 EDC4 EEPD1 EFCAB13 EIF3J EIF4G2 ELL2 ELP3 EPHA2 ERI2 ERICH1 ETS2 EVA1C EVC2 FAH FAM149A FAM180A FAM228A FANCD2 FANCI FBXO22 FBXO44 FBXW10 FBXW2 FCGBP FERMT1 FGFBP2 FLNC FOXK1 FRK FRRS1 FRY FRYL FSCB FZD10 GALNTL6 GATAD2A GBP2 GC GCC2 GET1 GGNBP2 GGPS1 GLB1L2 GLMN GLP2R GLT6D1 GOLM1 GPC5 GPR162 GPRC5C GPRC6A GRAMD4 GRHL3 GRIA3 GRM1 GRM3 GSDMC GTF3C2 HACE1 HEATR5B HELQ HEPACAM HHIP HINFP HPSE2 HS6ST3 HTR4 IFITM3 IFT172 IGF2 IGSF3 IL7R ISCA1 ITGA2 ITGB2 JAKMIP2 KCNB2 KCNC1 KCNT1 KCNT2 KCTD9 KDM5B KIAA1614 KIF17 KIF21B KIR2DL3 KLF6 KPTN KRAS KRT31 KRT33B LAMA1 LCE3C LEFTY2 LGTN LIG3 LIPI LLGL2 LRP1B LRP4 LRRC27 LRRC37A LRRC37A2 LRRC43 LRRK1 LTN1 LYST MACF1 MAN1C1 MAP1A MAP2K4 MAPK10 MC2R MCHR1 MCTP2 MED13 MERTK MIB1 MIS18BP1 MKI67 MLLT10 MMP7 MPHOSPH10 MRAP2 MRPS21 MRPS23 MS4A13 MTCL1 MTMR3 MX1 MYH15 MYH4 MYO5B N4BP2 NALF2 NANOG NAP1L1 NBAS NBPF14 NDE1 NEBL NEFM NEK5 NEO1 NEURL1 NEXMIF NF1 NFYB NKD2 NRP2 NSMAF NSMCE2 NSMF NSRP1 NUP133 ODAD1 OLR1 OR11G2 OR4K17 OR5AC2 OR5P2 OR5V1 OR8B12 OR8J1 OR8J3 ORC4 OSBPL9 OSMR OTOP1 PALM2AKAP2 PAN2 PAPLN PAXBP1 PBRM1 PCDHB16 PCNT PDE10A PDE1A PDE4DIP PGM3 PHC1 PI4KA PIGR PIK3CG PKN3 PLAC8L1 PLCL1 PLEKHO2 PLXNA4 PLXNB1 PM20D2 PNMA3 POLE POLR1C POLR2J POLRMT POMGNT1 PON1 POTED PPEF2 PPP2R5E PRDM16 PRDM9 PRDX4 PREX2 PRKG2 PRMT7 PRMT9 PRPF31 PRSS3 PSG1 PSKH1 PSMB7 PSMD12 PSTPIP2 PTPDC1 PTPN12 PTPN14 PTPRC PUM1 QRICH2 QSOX1 QSOX2 RAB11FIP4 RABGEF1 RAG2 RASSF2 RBFOX1 RBM12B RBM25 RGPD2 RGS7BP RHOT2 RNF180 RNF5 RPF2 RPL19 RPL22 RPL4 RPS3A RSRC2 SAGE1 SAMD15 SARDH SCARA3 SCN1A SEC23B SEH1L SERPINA10 SERPINB7 SERPINF1 SERPING1 SFPQ SHE SHPRH SIDT1 SIDT2 SLC18A2 SLC1A1 SLC22A10 SLC22A17 SLC24A5 SLC25A15 SLC25A32 SLC29A4 SLC30A8 SLC34A2 SLC35G5 SLC39A12 SLC45A1 SLC46A2 SLC71A2 SLC9C1 SLFN13 SLIT3 SLX4 SMAD4 SMAP2 SMPDL3B SNRNP35 SOCS3 SORL1 SPANXC SPATA21 SPMAP1 SPON2 SPTB SPX SREBF2 SSBP1 STAU1 STIL STXBP2 STXBP3 STYX SULF1 SUPT5H SUPT6H SYF2 SYNDIG1L SYNE1 SYNE2 SYNGAP1 SYNPO2 SYVN1 TAS1R2 TBC1D3 TBC1D32 TBC1D3B TBC1D3C TCOF1 TEKT2 TENT4A TEP1 TET1 TEX13B TEX26 TGM3 THAP9 THEMIS TMEM145 TMEM236 TMEM248 TNC TNFRSF21 TP53I13 TPR TRADD TRAF6 TRAPPC2L TREM2 TRIM16 TRIM29 TRNAU1AP TSLIG3C TSPAN8 TSPEAR TTC16 TTF1 TTYH2 TWSG1 TYR UBAC1 UBE2Q2 UBE3B UBN2 UBR1 UBR4 UGP2 UGT2B11 UGT2B28 ULBP3 UNC5A UPK1B USB1 USH2A USP53 USPL1 VANGL2 VAV2 VCP VEZF1 WASHC5 WBP1L WDHD1 WDR41 WDR48 WNT8B WRAP73 XCR1 XYLT1 YWHAE ZC3H18 ZDHHC4 ZFHX3 ZFP82 ZFYVE28 ZNF286A ZNF597 ZNF675 ZNF676 ZNF700 ZNF708 ZNF804B ZSCAN2 ZSCAN20 ZSWIM5
Column: pone.0021639.s006.xls-Sheet1-Unnamed_2
Caption: copy. The resulting catalogue of SNVs and indels identified in Capan-1 are detailed in **Tables S6**  SNVs identified from exome resequencing of Capan-1. Whole set of variants identified in CAPAN1 WEC data after the filtering process.(XLS)  Click here for additional data file

Genes (105): ABCA4 AKT3 ALOX5AP ANO6 ARHGAP19 BAIAP2 C3orf52 CALN1 CAMK1D CARD8 CASP12 CASS4 CCSER1 CD1C COLEC10 CPEB3 CSF2RB CSMD1 CSMD3 CTNND2 CYP27C1 DEPDC1B DKK2 DOCK8 DPP6 DUSP16 EIF5 EML4 EPHB1 ERG FGF13 FRAS1 GABBR1 GABRG2 GALNT17 GALNTL6 GRK3 HSD17B11 IGFN1 IMMP2L ITPRID1 IZUMO1R JPH1 KANSL1 KCNIP4 KCNMA1 KIF26B KLHL3 LEKR1 LIMK2 LPP LTBP1 MAMDC2 MAN1A1 MAP2 MAP3K13 MAPT MLXIP NCOA6 NEDD9 NELL1 NRG1 NRG3 NRXN3 NSD1 PCED1B PFKP PHEX PIBF1 PLD5 PPP1R9A PRIM2 PRKAB2 PRKAG2 PSD3 RAB8A RIC1 RIMS1 RNF150 SCAP SHC3 SLC35F3 SLC39A11 SLC4A10 SMCO4 SMG1 SNTB1 SNX25 SPTBN1 SPTSSB TADA2A TBC1D15 TCF12 TMEM163 TOX2 TPST2 TRPS1 TTC28 ULK4 USP31 USP48 VAT1L WDFY2 ZNF346 ZNF438
Column: pone.0021639.s004.xls-uniquegenes-Unnamed_6
Caption: lymphoblastic leukaemia [29]. A further 118 genes appeared to be affected by intrachromosomal rearrangements (**Table S4**)  Intrachromosomal rearrangements correlating with genic regions. Candidate intrachromosomal rearrangements at genic sites are listed.(XLS)  Click here for additional data file

Genes (34): ABCC4 AKR1C2 ATP6V1C2 AUTS2 CDYL2 COL17A1 DIP2C DLG2 DNAJC6 EHD4 EXOC6B FBXO47 GALK2 KIAA0319 LEPROTL1 MRPL48 NEURL4 OXR1 PARN PLCG2 PLD5 PXDNL SDC2 SEMA3E SLC16A9 SLC30A8 SULF1 TMEM132C TXNDC15 VMP1 VPS13A VPS13B WWOX ZNF521
Column: pone.0021639.s003.xls-Sheet1-Unnamed_6
Caption: gene or upstream regulatory regions at one breakpoint, which could also have deleterious effects (**Table S3**)  Interchromosomal rearrangements correlating with genic regions. Candidate interchromosomal rearrangements at genic sites are listed.(XLS)  Click here for additional data file

Genes (12): ATIC ATM BRD3 CDK6 FANCD2 MLLT10 NF1 PDE4DIP PRDM16 RPL22 SFPQ TPR
Column: pone.0021639.s007.xls-Sheet1-Unnamed_0
Caption: been previously described. However, the majority of these changes were non-coding or synonymous changes (**Table S7**)  Novel SNVs identified in Capan-1 that correlate with genes listed in the Cancer Genome Census. List of variants found in CAPAN1 located on cancer related genes, according to the Cancer Gene Census.(XLS)  Click here for additional data file

Paper: PMC3130048
